Source: Rummagene, which extracts columns of genes from supplementary tables. Genes are given as human symbols even where the study used another organism, and not in the table's order.

Genes (1859): ABCA10 ABCA13 ABCA5 ABCB1 ABCB6 ABCB7 ABCC12 ABCC2 ABHD12B ABHD13 ABHD17B ABHD17C ABHD5 ABRACL ABT1 ACBD3 ACBD7 ACHE ACKR4 ACOT2 ACOX2 ACP1 ACSL4 ACTL6A ACTL8 ACTN2 ACTN3 ACTR6 ACVR1C ACYP1 ADAM32 ADAMTS12 ADAMTS18 ADAMTS19 ADCY10 ADGRF3 ADGRV1 ADH6 ADORA2A ADRA1B ADRA1D ADRB2 AGBL2 AGMO AGO3 AHI1 AHSA1 AIF1L AJAP1 AK2 AK3 AKR1A1 AKR1C2 AKR7A2 AKR7A3 ALDH2 ALDH8A1 ALDOB ALG10 ALG14 ALG1L2 ALKAL2 ALOX12B AMD1 AMPD3 ANAPC10 ANAPC5 ANGPT4 ANGPTL7 ANK1 ANKK1 ANKMY2 ANKRD12 ANKRD18A ANKRD33B ANKRD37 ANKRD46 ANKRD49 ANKRD60 ANO4 ANXA8L1 AOC2 AP1S2 AP5M1 APOA1 AREG ARF4 ARFGAP3 ARG1 ARG2 ARHGAP5 ARID4A ARID5B ARL14EPL ARL3 ARL5B ARL6IP1 ARMC1 ARMC12 ARMCX3 ARRDC3 ARSJ AS3MT ASB2 ASCL2 ASF1B ASIC4 ASTE1 ATAD1 ATAD2 ATAD3C ATF7-NPFF ATG10 ATG12 ATG5 ATP10B ATP11B ATP1B3 ATP2A1 ATP2B3 ATP2C1 ATP5F1A ATP5F1C ATP5F1E ATP5MC3 ATP5MG ATP5MJ ATP5PD ATP5PF ATP5PO ATP6AP2 ATP6V0C ATP6V0E1 ATP6V1D ATP6V1F ATP6V1G1 AURKA B2M B3GNT2 B3GNT5 B4GALT3 BAD BAZ1A BAZ2B BBLN BBS12 BCAP29 BCAT1 BCCIP BCKDHA BCL2A1 BCL2L14 BCL2L2-PABPN1 BCO2 BDKRB1 BEST4 BET1 BFSP1 BGLAP BID BIRC2 BIRC3 BIRC6 BLTP3B BMP4 BMP5 BMP7 BMPR1B BMS1 BNIP3L BOD1 BOLA1 BOLA2B BRK1 BTAF1 BTBD18 BTBD3 BTG3 BTK BTLA BTN2A1 BUB3 BZW1 C10orf67 C10orf90 C11orf58 C11orf86 C11orf87 C11orf91 C12orf76 C19orf18 C19orf53 C1GALT1C1 C1orf52 C2orf42 C2orf66 C2orf72 C2orf76 C2orf92 C3orf49 C3orf52 C5AR1 C9orf153 C9orf43 CA3 CA5A CA7 CABP7 CACNA1D CACNA1F CACNA2D2 CACNA2D3 CACNB2 CALB1 CALHM6 CALM1 CALML4 CALML6 CAPN14 CAPZA2 CASP10 CASP3 CASP7 CASS4 CASTOR1 CATIP CATSPERB CATSPERD CATSPERE CBLB CBX3 CCDC107 CCDC110 CCDC126 CCDC141 CCDC150 CCDC17 CCDC177 CCDC18 CCDC30 CCDC47 CCDC62 CCDC71L CCDC77 CCDC82 CCK CCKAR CCL20 CCL26 CCL27 CCL3 CCL3L1 CCL4 CCL4L2 CCL7 CCM2L CCNA1 CCNC CCNL1 CCNT1 CCNT2 CCSAP CCT2 CD164 CD28 CD34 CD38 CD58 CD63 CD70 CD79A CD83 CDADC1 CDC25A CDC26 CDC42 CDC42SE1 CDC5L CDC73 CDCA2 CDH18 CDH5 CDK7 CDKN2AIP CDRT15 CEBPZ CELA2A CELF5 CEMIP2 CENPC CENPF CENPK CENPN CENPQ CEP162 CEP192 CEP350 CEP85L CEP95 CEP97 CFAP36 CFAP53 CFAP58 CFAP68 CFAP69 CFB CFH CFP CHDH CHEK1 CHGB CHIC2 CHMP2A CHMP5 CHORDC1 CHRM4 CHRNA3 CHRNA5 CHST7 CIAO2A CIART CIB1 CIBAR1 CKB CKS2 CLDN3 CLDND1 CLDND2 CLEC2D CLEC3B CLEC4E CLIC2 CLK1 CLK4 CLMN CLP1 CMC2 CMPK1 CMPK2 CNGB1 CNIH1 CNKSR3 CNOT2 CNOT8 COA5 COBL COG3 COG6 COL17A1 COL19A1 COL20A1 COL25A1 COL28A1 COMMD10 COMMD3 COMMD6 COPB1 COPB2 COPE COPS2 COPS4 COPS9 COX14 COX17 COX20 COX4I1 COX5B COX6B1 COX6B2 COX6C COX7A2 COX7A2L COX7C COXFA4 COXFA4L3 CPA4 CPNE3 CPNE4 CPNE9 CPO CPOX CPSF3 CRADD CREB5 CREBRF CREM CRIPT CRLS1 CRY1 CRYBG3 CRYZ CSDE1 CSF2 CSF3 CSGALNACT2 CSNK1G3 CSPG5 CSTF1 CSTF2 CTDSPL2 CTNNBL1 CTRB2 CTRC CTSS CTSV CWC15 CWC22 CWF19L2 CXCL10 CXCL11 CXCL3 CXCL5 CXCL8 CXCR3 CXCR4 CYCS CYLD CYP19A1 DAAM1 DAD1 DARS1 DAW1 DAZAP2 DBI DCAF4L1 DCDC1 DCLK3 DCP2 DCPH1 DCSTAMP DCTN6 DCUN1D1 DDB2 DDO DDX18 DDX3X DDX46 DDX5 DDX50 DECR1 DENND3 DEPDC1B DEPDC7 DGKB DHDH DHH DHRS13 DHX15 DHX29 DHX32 DHX40 DHX9 DIO1 DIS3 DLGAP2 DLX1 DMBX1 DMC1 DMTF1 DNAH12 DNAH2 DNAH3 DNAJA1 DNAJA4 DNAJB14 DNAJB6 DNAJB7 DNAJC15 DNAJC22 DNAJC8 DNHD1 DNTTIP2 DOCK4 DOP1A DPCD DPH3 DPM1 DPM3 DPY30 DPYD DPYS DRAM2 DRC2 DRC8 DTWD1 DUSP12 DUSP16 DUSP28 DYNC2H1 DYNLT1 DYNLT2 DYNLT3 DYNLT5 E2F2 EAPP EBI3 EBP ECHDC1 ECI2 ECT2 EDF1 EDN1 EDNRA EDNRB EEF1A1 EEF1AKMT3 EEF1B2 EFCAB10 EFCAB12 EFHC2 EID1 EIF3E EIF3K EIF3L EIF4E ELF3 ELOB ELOC ELOVL7 EMC3 EMCN EML5 EMSY ENDOU ENO1 ENPEP ENTPD7 ENY2 EOLA2 EPB41L3 EPSTI1 ERC2 ERICH3 ERRFI1 ESCO1 ESD ESPL1 EVPL EXOSC3 EYS F11 F12 F2RL3 FAM133B FAM174C FAM177B FAM180A FAM217A FAM227A FAM227B FAM237B FAM32A FAM89A FAP FAS FAU FBXL3 FBXO33 FBXO39 FBXO5 FCER1G FCGR1A FCRLA FDX1 FGD4 FGF13 FGF17 FGF23 FGFR1OP2 FHDC1 FKBP15 FKBP3 FLAD1 FLT4 FMO3 FNDC3A FNDC7 FOS FOXE3 FOXN2 FREY1 FRG1 FRS2 FSD2 FUBP1 FUNDC2 FUT3 FYB1 FZD3 G0S2 G3BP1 G3BP2 GAB2 GABARAP GABARAPL2 GABPA GABPB1 GABRR2 GAD1 GALK2 GALNT3 GALR2 GAN GAPDH GARIN5B GBP2 GBP3 GBP4 GBP5 GCGR GCH1 GCHFR GCNA GCNT7 GDF9 GDPD1 GDPGP1 GFRA2 GHRL GIMAP8 GINS3 GJA3 GJD4 GLA GLRX GLYATL1 GLYATL2 GMFG GMNN GMPR2 GNA15 GNL2 GNRH1 GOLGA6B GOLGA7 GOLT1B GON7 GPATCH11 GPATCH2 GPATCH2L GPBP1 GPC3 GPD2 GPHRB GPN1 GPNMB GPR137B GPR137C GPR157 GPR18 GPR83 GPR84 GPRC5A GPRC5B GRAMD1C GRIP1 GRPEL1 GSDMB GSKIP GSTO1 GTF2A2 GTF2B GTSE1 GZMM H1-4 H2AC18 H2AC19 H2AZ1 H2BC11 H2BC12 H2BC18 H3C10 H3C13 H3C8 H4C3 H4C5 H4C9 HADHA HADHB HAL HAP1 HARS2 HAT1 HAUS1 HAUS6 HBP1 HBS1L HCK HDAC10 HDAC8 HDAC9 HDX HEATR9 HERC4 HIBCH HIGD1A HIGD1B HIGD2A HIKESHI HLA-DPA1 HLA-DRB1 HLA-F HLTF HMGN3 HNF4G HNRNPC HNRNPH1 HNRNPH3 HOOK1 HOXA4 HS6ST3 HSBP1 HSD11B1 HSP90AA1 HSPA13 HSPA14 HSPA4L HSPA8 HSPB1 HSPE1 HTATIP2 HTR6 HYAL1 HYAL3 HYPK IBSP ICAM1 ICAM3 ICAM4 IDH3B IDO1 IER3IP1 IFI27 IFI27L1 IFNA1 IFNA5 IFNAR2 IFNE IFNGR1 IFNGR2 IFT20 IFT22 IFT25 IFT43 IFT57 IFT81 IGBP1 IGFL4 IGSF10 IGSF11 IGSF6 IK IKBIP IKZF2 IKZF5 IL10RB IL12RB1 IL12RB2 IL1A IL1B IL20RA IL23A IL32 IL33 IL33R IL3RA IL6 IL7 IL7R ILF2 IMP3 INA ING2 INHBA INKA2 INPP5J INSL5 INTS10 IP6K2 IPMK IPO5 IRAG2 IRAK2 IRAK3 IRF4 IRF9 IRGM ISG20 ISM1 ISM2 ISOC1 IST1 ITCH ITGA2B ITGB1 ITGB7 ITGB8 JAK1 JMJD1C JMJD6 KANSL2 KBTBD2 KCNB1 KCNC1 KCNE5 KCNF1 KCNH3 KCNH8 KCNK9 KCNT1 KCTD2 KCTD3 KDELR3 KDM3A KDM7A KGD4 KIAA1143 KIAA1586 KIF14 KIF18A KIF21A KIF24 KIF4A KIN KIRREL2 KISS1R KL KLF5 KLHL13 KLHL2 KLHL33 KLHL38 KLHL41 KLHL7 KLRF1 KRCC1 KTN1 L3MBTL3 LACC1 LAMB3 LAMTOR5 LANCL3 LARP4 LARP7 LASP1NB LCORL LDHC LEAP2 LGALS8 LGR5 LIF LIN9 LIPG LIPJ LIPK LIPM LLPH LMAN1 LMBRD1 LONRF3 LPAR6 LPL LRAT LRCH1 LRFN5 LRMDA LRP12 LRP2 LRP2BP LRRC8C LRRN3 LRTM3 LSM1 LSM10 LSM11 LSM8 LSMEM1 LTN1 LUC7L3 LYG1 LYPD3 LYPD6B LYRM4 LYSMD3 LYVE1 LZTFL1 MACC1 MAD2L1 MAD2L1BP MAP2K3 MAP3K8 MAP3K9 MAPK8 MAPRE1 MARCHF3 MARCHF7 MASTL MBIP MBNL2 MBTD1 MCEE MCF2L2 MCL1 MCMDC2 MCTP1 MCTS1 MDH1 MEA1 MED21 MED30 MED4 MEF2B MEI1 MEIG1 MEIS1 MERTK MEST METAP2 METTL17 METTL25 METTL3 MFAP1 MFSD2A MGAT4C MGST2 MIB1 MIER1 MIER3 MIX23 MKLN1 MLF1 MLH3 MLKL MLLT3 MMADHC MMP10 MMP12 MNMIP1 MOB4 MOGAT3 MORC3 MORF4L1 MORF4L2 MOSPD1 MPZL2 MREG MRGPRX3 MROH9 MRPL14 MRPL17 MRPL18 MRPL22 MRPL33 MRPL36 MRPL42 MRPL48 MRPL50 MRPL51 MRPL55 MRPS21 MRPS24 MSTN MT1A MT1G MT1M MT1X MT2A MT3 MTERF1 MTHFS MTMR6 MTMR7 MTRF1L MTRR MUC12 MUC13 MUSK MYBL1 MYH13 MYH15 MYL6B MYLK4 MYNN MYO18B MYO5C MYPN MYSM1 NAA38 NAALAD2 NACA NACA2 NAMPT NAP1L1 NBDY NBPF10 NBPF26 NCAN NCAPG NCK1 NCOA4 NDFIP2 NDP NDUFA1 NDUFA2 NDUFA6 NDUFAF7 NDUFB11 NDUFB4 NDUFB5 NDUFB6 NDUFB7 NDUFB8 NDUFS1 NDUFS3 NDUFS4 NDUFS5 NEB NEBL NECAP2 NEFM NEMF NEMP1 NEXMIF NFE2L2 NFKB1 NGDN NGLY1 NHLH1 NINJ1 NIPAL2 NKAPL NKIRAS1 NKX3-1 NLGN3 NLRP3 NOL11 NOM1 NOP10 NOP2 NOX3 NPAT NPEPL1 NPRL2 NR3C1 NR4A1 NR4A2 NR4A3 NRARP NRDE2 NSA2 NSMCE2 NUDCD1 NUDT15 NUDT21 NUDT5 NUFIP2 NUMB NUP160 NUP210L NUP54 NXF1 NXPE2 NXT2 OAS1 OBI1 OGT ONECUT1 ONECUT2 ONECUT3 OOEP OR1Q1 OR2H2 OR2I1 OR5K2 OR7C1 ORM1 OST4 OVCH1 OXSM P2RX5 P2RY1 P3H2 PAIP2 PALM2AKAP2 PAPOLA PAPOLG PAPSS2 PARK7 PAX1 PAXBP1 PCCA PCK1 PCMT1 PCMTD1 PCNP PCP2 PDC PDCD10 PDCD5 PDCD6IP PDCL PDE3B PDE4C PDE4D PDE6A PDE6D PDE6G PDHB PEAK3 PELI1 PEX3 PF4V1 PFDN5 PGA3 PGA5 PGCKA1 PGGT1B PGM2 PGM3 PHIP PIAS1 PIBF1 PIGA PIK3C3 PIK3R6 PILRA PIN4 PITPNB PIWIL2 PJA2 PKD1L1 PKD1L3 PKIA PLA2G10 PLA2G4A PLA2G4C PLD1 PLEK PLEKHA5 PLEKHA6 PLEKHA8 PLEKHD1 PLGLB1 PLGRKT PLPPR5 PLSCR2 PNISR PNLDC1 PNN PNP PNPLA8 PNRC1 PNRC2 POLD3 POLR1F POLR2B POLR2C POLR2H POLR2J POLR2J2 POLR2K POMP PON3 POTEG POU2AF1 POU5F1 PPIG PPIH PPIL3 PPIL4 PPP1R7 PPP1R8 PPP3CC PPP4R2 PPP4R4 PPP6R3 PRAM1 PRCP PRDX3 PRDX6 PRELID2 PRKAR1A PRKAR2B PRKCG PRKCQ PRKD3 PRP4K PRPF39 PRRC1 PRRG1 PRSS22 PRTFDC1 PSMA7 PSMB1 PSMB3 PSMB4 PSMB5 PSMC1 PSMC6 PSMD10 PSMD12 PSMD7 PSME2 PTBP2 PTBP3 PTGDR PTGDR2 PTGER3 PTGES3L PTGS2 PTP4A1 PTPRO PTPRQ PTRHD1 PURG QRFP RAB11A RAB18 RAB26 RAB27B RAB8B RAB9A RABAC1 RABL3 RACK1 RAD18 RAMAC RANBP2 RAP2A RAPGEF6 RARB RASGEF1C RASGRP4 RASSF10 RASSF8 RB1CC1 RBAK RBBP9 RBM18 RBM25 RBM39 RBM43 RBM44 RBM48 RBM5 RBPJ RBX1 RCAN1 RCSD1 RDH8 RECQL REDIC1 REELD1 REL RERGL RFC1 RFPL3 RFPL4B RFX3 RGL3 RGPD5 RGS18 RHCG RHD RHOV RICTOR RIDA RIF1 RINT1 RIPPLY1 RLF RNASEH2C RNF113A RNF144B RNF181 RNF183 RNF32 RNFT1 RO60 ROMO1 RORB RPA3 RPAP3 RPGR RPL10 RPL10A RPL11 RPL13A RPL15 RPL21 RPL22 RPL23 RPL23A RPL24 RPL27 RPL27A RPL29 RPL30 RPL31 RPL32 RPL34 RPL35 RPL35A RPL36AL RPL37 RPL37A RPL38 RPL39 RPL39L RPL4 RPL41 RPL5 RPL6 RPL7 RPL9 RPLP0 RPLP1 RPLP2 RPP21 RPS10 RPS11 RPS12 RPS13 RPS14 RPS15A RPS16 RPS17 RPS18 RPS19 RPS19BP1 RPS20 RPS21 RPS23 RPS24 RPS25 RPS27 RPS27A RPS27L RPS28 RPS29 RPS3 RPS3A RPS4X RPS5 RPS6 RPS6KA3 RPS6KA5 RPS6KB1 RPS7 RPS8 RRH RRM1 RRM2B RRN3 RSRC2 RTBDN RTCB RTL1 RTL3 RTTN RUFY2 RUNX3 RWDD1 RXFP1 RYR1 S100A13 S100A2 SAA1 SAA2 SACM1L SACS SAP18 SAR1A SAR1B SASH3 SAT1 SATB2 SBK3 SCARF1 SCN1A SCOC SCRT1 SCYL2 SCYL3 SDC4 SDF2 SDHAF3 SDHD SEC11A SEC14L3 SEC24A SEC61B SEC61G SEC62 SECISBP2L SELE SELENOF SELENOK SELENOT SEM1 SEPTIN10 SERF2 SERPINA10 SERPINA12 SERPINA5 SERPINA6 SERPINB2 SERPINB4 SERPIND1 SERTM1 SESN1 SF3B1 SF3B5 SF3B6 SFMBT2 SFT2D1 SGCE SGIP1 SGMS1 SGPP2 SH2D2A SH3D19 SHB SHBG SHC4 SIAH2 SIK2 SIM1 SKIC8 SKP1 SLAMF9 SLC10A1 SLC11A2 SLC12A1 SLC13A3 SLC16A1 SLC16A6 SLC17A5 SLC19A2 SLC19A3 SLC1A1 SLC25A17 SLC25A26 SLC25A36 SLC25A46 SLC2A3 SLC2A4 SLC2A8 SLC31A2 SLC35F1 SLC35G5 SLC37A3 SLC38A2 SLC39A10 SLC39A14 SLC39A8 SLC45A2 SLC6A12 SLC6A13 SLC6A17 SLC6A4 SLC7A2 SLC8A2 SLC9B2 SLC9C1 SLCO5A1 SLFN12L SLFN13 SLN SLPI SMC1B SMIM20 SMIM24 SMIM32 SMIM5 SMOX SMPDL3A SMYD2 SNAPC1 SNCG SNRNP27 SNRNP40 SNRPA1 SNRPB2 SNRPD2 SNRPD3 SNRPE SNRPG SNX13 SNX16 SNX3 SNX31 SOAT2 SOCS2 SOCS4 SOD1 SOD2 SORBS1 SORCS3 SOX10 SOX17 SOX18 SP110 SP9 SPAG5 SPATA25 SPATA7 SPDYA SPDYE16 SPEF1 SPESP1 SPHK1 SPINK13 SPINK4 SPP1 SPRY1 SPTSSA SRD5A3 SREK1 SREK1IP1 SRGN SRMS SRP14 SRP54 SRP9 SRPK1 SRSF11 SRSF5 SRSF7 SS18L2 SSR2 SSR4 ST13 ST8SIA5 STAG2 STARD3NL STAT4 STEAP1 STEEP1 STK26 STX11 STXBP3 SUB1 SUCLA2 SULT6B1 SUMO1 SUMO2 SYAP1 SYCP2 SYCP2L SYTL5 TACC3 TACR2 TAF13 TAF2 TAFA1 TANK TAPBPL TARDBP TASOR TAX1BP1 TBC1D15 TBC1D23 TBC1D3G TBC1D3L TBK1 TBX1 TBX19 TCEAL1 TCEAL7 TCEAL8 TCEAL9 TCF24 TCIM TDG TDRD6 TEKT5 TET2 TEX11 TEX14 TEX15 TEX29 TEX30 TEX52 TGDS THAP1 THAP9 THOC1 THOC2 TIFA TIMM10 TIMP1 TINAGL1 TJP3 TLR9 TM4SF20 TM6SF2 TMC1 TMC6 TMCO2 TMEM107 TMEM11 TMEM130 TMEM139 TMEM154 TMEM165 TMEM167B TMEM183A TMEM184A TMEM191B TMEM191C TMEM208 TMEM253 TMEM258 TMEM39A TMEM45B TMEM60 TMEM70 TMEM74 TMF1 TMSB4X TMX1 TMX4 TNF TNFAIP2 TNFAIP3 TNFAIP6 TNFAIP8 TNFRSF10D TNFRSF11B TNFRSF4 TNFSF13B TNFSF4 TOMM7 TOP2A TOPBP1 TP53TG5 TPRKB TRAF1 TRAF4 TRAPPC2B TRAPPC4 TRIM23 TRIM36 TRIM55 TRIM72 TRIM73 TRIML2 TRIP12 TRIP13 TRIT1 TRMT10C TRMT6 TRMT61B TRNAU1AP TRPA1 TRPC6 TRPM8 TSG101 TSPAN12 TSPYL2 TTC21B TTC33 TTC39B TTC8 TTC9B TTYH1 TUBB4A TUT7 TVP23B TWF1 TXLNB TXNDC17 TYRP1 TYW3 UBA3 UBA52 UBA6 UBB UBE2B UBE2E1 UBE2L3 UBE2N UBE2V1 UBE2V2 UBL5 UBR1 UBXN4 UCHL5 UFC1 UFD1 UFM1 UFSP2 UGGT2 UGP2 UGT8 UHRF2 UNC5CL UPB1 UPK1A UPP1 UQCC6 UQCR10 UQCRB UQCRH UQCRQ USE1 USH2A USO1 USP12 USP15 USP16 USP28 USP37 USP43 USP50 USP54 USP8 USPL1 UTP11 UTP25 UTP6 UXS1 UXT VAMP1 VAT1L VIL1 VIP VMA22 VMP1 VNN1 VPS13A VPS13C VRK1 VSIG4 VTA1 VWA3A WBP4 WDHD1 WDR38 WDR45 WDR45B WDR48 WDR70 WDR75 WDR83 WDR97 WFDC10B WFDC13 WFDC2 WFDC3 WIPF3 WNT11 WNT16 WNT2 WNT6 WNT8B WTAP XKRX XPNPEP1 XRCC5 XRCC6 XRN1 XRN2 YAF2 YES1 YIPF1 YOD1 YPEL2 YPEL5 ZBTB1 ZBTB11 ZBTB2 ZBTB25 ZBTB33 ZBTB6 ZC3H11A ZC3H11B ZC3H12C ZC3H14 ZCCHC12 ZCCHC17 ZCCHC18 ZCCHC9 ZDBF2 ZDHHC11 ZDHHC20 ZDHHC23 ZEB2 ZFC3H1 ZFP1 ZFP14 ZFP82 ZFR ZFYVE16 ZKSCAN8 ZMAT2 ZMAT5 ZMYM2 ZNF112 ZNF12 ZNF124 ZNF136 ZNF140 ZNF143 ZNF146 ZNF148 ZNF155 ZNF175 ZNF189 ZNF207 ZNF211 ZNF215 ZNF222 ZNF224 ZNF227 ZNF24 ZNF267 ZNF292 ZNF32 ZNF322 ZNF350 ZNF383 ZNF417 ZNF432 ZNF443 ZNF451 ZNF470 ZNF474 ZNF486 ZNF550 ZNF558 ZNF559 ZNF560 ZNF567 ZNF578 ZNF597 ZNF614 ZNF615 ZNF630 ZNF638 ZNF644 ZNF667 ZNF680 ZNF684 ZNF709 ZNF738 ZNF790 ZNF799 ZNF804A ZNF814 ZNF84 ZNF891 ZNF92 ZP1 ZRANB2 ZSWIM5 ZUP1 ZW10
Column: 10565_2026_10251_MOESM8_ESM.xlsx-sMSC_Cluster_3-A2ML1

Genes (1571): A4GALT AAR2 AARD ABCA2 ABCA7 ABCB4 ABHD16B ABHD17A ABL1 ACAD11 ACAP1 ACKR2 ACMSD ACSL1 ACSL5 ACVR2B ADAM28 ADAM8 ADAT3 ADCY2 ADCY4 ADGRA3 ADGRE2 ADGRF4 ADM ADPGK ADPRHL1 ADSS1 AFG2A AGAP3 AGPAT4 AGRN AIRE AK4 AKAP11 AKR1B1 AKR1B15 ALDH1A2 ALDOA ALDOC ALK ALKBH5 ALOX15B ALOXE3 ALPI ALPK3 ALX4 AMPD2 AMPH AMY2B ANG ANKLE2 ANKRD33 ANKRD34A ANKRD54 ANKRD9 ANKS1B ANKS4B ANKZF1 ANO3 ANO6 ANO7 ANXA3 AOC3 AP1G1 AP3S1 AP5B1 APAF1 APBA3 APCDD1 APCDD1L APLN APOC1 APOD APOLD1 AQP9 ARAP3 ARFIP2 ARHGAP19 ARHGAP45 ARHGEF15 ARHGEF19 ARHGEF3 ARHGEF37 ARHGEF39 ARID2 ARID3B ARID4B ARL16 ARL17B ARL5A ARL6 ARLN ARPP19 ARRB1 ARRDC2 ARSF ARSK ASGR1 ASPDH ASPHD1 ASTN1 ATAD5 ATF1 ATG101 ATG2A ATG4C ATG9A ATG9B ATP1B2 ATP23 ATP2A3 ATP2B2 ATP7A ATP8B3 ATP8B4 ATRX AURKC AXIN2 AZIN2 B3GALT5 B4GALNT4 BARX1 BAZ2A BBX BCAS1 BCL11B BCL2L11 BCL3 BCL6 BCL6B BEAN1 BEND5 BEX3 BICDL2 BIN3 BIRC7 BMAL1 BMI1 BMP2 BMP6 BMP8B BNIP3 BNIPL BORA BPNT2 BRINP1 BRINP2 BRSK1 BRWD3 BSDC1 BST2 BTBD16 C12orf56 C12orf57 C14orf39 C15orf62 C16orf46 C18orf32 C19orf84 C1QL1 C1QTNF1 C1orf116 C1orf159 C1orf21 C1orf54 C20orf202 C2CD4A C2CD4B C2CD4C C3 C3orf70 C5AR2 C8B C9orf152 CA12 CA14 CA2 CA9 CABP1 CACHD1 CACNA1I CACNA2D4 CACNB3 CACNG7 CACNG8 CADM4 CALCOCO1 CALY CAMK2N2 CAND1 CAPN11 CAPS CARD19 CARHSP1 CARNS1 CASP8AP2 CASTOR2 CAT CBFB CBLN3 CBX8 CCDC117 CCDC138 CCDC159 CCDC184 CCDC187 CCDC57 CCDC68 CCDC69 CCDC88B CCL28 CCL5 CCNG2 CCNP CCR7 CD109 CD14 CD163 CD1D CD200R1 CD300E CD302 CD40 CD59 CD68 CD7 CD82 CD9 CD93 CDC20B CDC42EP5 CDC50A CDH24 CDHR2 CDHR5 CDK11A CDK14 CDK18 CDK2 CDK5 CDKN1B CDKN2C CDKN2D CDON CEBPD CECR2 CELF4 CENPX CEP152 CEP19 CEP295NL CEP43 CERK CERS4 CES1 CFAP20 CFAP44 CFAP45 CFAP61 CFAP96 CFAP97D1 CFD CFTR CGGBP1 CHD6 CHL1 CHMP1B CHMP4B CHN1 CHRNA9 CHST1 CIMAP1A CIMAP1B CISH CKM CLCNKA CLDN14 CLDN6 CLEC11A CLEC18B CLEC2B CLEC7A CLIC5 CLIC6 CLK3 CLMP CLVS2 CMTM4 CNBD2 CNFN CNIH2 CNIH4 CNOT6 CNTF CNTN1 CNTN3 CNTNAP4 COA1 COL10A1 COL11A2 COL22A1 COL24A1 COL6A2 COL7A1 COL9A2 COL9A3 COLQ COX16 COXFA4L2 CPAP CPD CPNE5 CPT1C CPXM2 CREBZF CRKL CROCC2 CRYAB CRYBA2 CRYBB1 CRYGN CSF1R CSMD1 CSNK1D CSRNP1 CTDP1 CTDSP1 CTRB1 CTSF CTXN1 CUX2 CXCL1 CXCL14 CXCL6 CXCR6 CYB5A CYBC1 CYGB CYP24A1 CYP26B1 CYP27B1 CYTH1 CYTIP DAPK2 DAPL1 DAXX DCDC2C DCUN1D2 DDI2 DDIT4 DDIT4L DDN DDR1 DDX17 DDX24 DDX41 DDX43 DENND4C DENND5A DEPP1 DGAT2 DGCR6L DHPS DHX8 DIO2 DIPK1C DKK3 DKKL1 DLG3 DLG4 DLGAP3 DLL1 DMPK DMRT2 DNAAF1 DNAJB5 DNAJC27 DNASE1L3 DNER DNM3 DOCK2 DOT1L DPYSL4 DRC10 DRC5 DUSP1 DUSP23 DUSP4 DUT DYRK1B EBF4 ECT2L EEF1A2 EEIG2 EFCC1 EFNA1 EFNA3 EFNA4 EFNB3 EGLN1 EGLN3 EGR3 EHF EID3 EIF2B5 ELF2 ELK3 ELMO3 ELOVL3 EMP2 EN1 EN2 ENDOG ENGASE ENO2 EOLA1 EPC1 EPHA5 EPHX3 EPOR EPS8L1 ERBB3 ERGIC3 ERLN ERMN ESR2 ETNK2 ETV1 ETV3 EXOC3L2 EXOSC4 F11R F3 F5 FAM110A FAM110B FAM117B FAM124A FAM131C FAM13A FAM13C FAM162A FAM167A FAM209A FAM216B FAM219A FAM222A FAM229A FAM43A FANCI FANK1 FAXDC2 FBLN7 FBXL5 FBXO2 FBXO21 FBXO48 FCGRT FCHO1 FCMR FCRL6 FEZF2 FGF1 FGF22 FGF7 FHIP1A FIBCD1 FIGNL2 FIRRM FLRT3 FLT1 FLT3LG FMN1 FMN2 FMNL2 FNDC11 FOXF1 FOXF2 FOXQ1 FPR2 FRAT2 FRYL FRZB FST FUNDC1 FXYD2 FXYD6 FZD4 GABARAPL1 GABRE GABRQ GAL GALK1 GALNT15 GALNT18 GALNT9 GCK GCOM1 GCSAM GDA GDNF GFPT2 GGH GGT7 GIP GIPC3 GIPR GJC1 GJC2 GK GLIS3 GLT1D1 GLUL GNAL GNAS GNAT2 GNG11 GNGT1 GNLY GNMT GOLGA8A GP6 GPAM GPC2 GPC5 GPHA2 GPI GPM6B GPR108 GPR137 GPR143 GPR155 GPR161 GPR183 GPR3 GPR4 GPX3 GPX4 GRAP2 GRB7 GREM2 GRIA4 GRIK1 GRIN1 GRIN2B GRIN3B GRIP2 GRK2 GRK3 GRPR GUCA1A GUCD1 GUK1 GYS1 H2BC5 H3-3A H3-4 H4C16 HAO1 HASPIN HAUS3 HCST HDAC1 HDAC3 HDAC4 HDAC5 HDGF HDGFL3 HECA HEPH HEPHL1 HES7 HGF HGFAC HIC2 HIF1A HIF3A HILPDA HIPK1 HIVEP2 HIVEP3 HLA-A HLA-B HLA-C HLA-DPB1 HLA-G HMCN2 HMG20B HMGB1 HOMER3 HOXA13 HOXA3 HOXA5 HOXA6 HOXB2 HOXB3 HOXD10 HOXD11 HPCA HR HRH4 HS2ST1 HS3ST3A1 HS3ST3B1 HSD17B14 HSFX3 HSPB7 HTR2B HUNK HUS1B HVCN1 ICAM5 ICOSLG ID2 IER3 IFI6 IFITM1 IFITM2 IFNLR1 IGFBP2 IGFL2 IGIP IGLON5 IGSF22 IGSF9 IGSF9B IKZF4 IL10 IL11 IL17RE IL19 IL1R2 IL1RN IL20 IL22RA1 IL24 IL36B IL36RN IL4I1 IL6R INAFM2 ING1 ING4 INPP5F INSIG2 INSYN2B INTS6 INTS6L IRF2BP2 IRF2BPL IRF3 IRGQ ISG15 ISYNA1 ITGA1 ITGA2 ITGB3BP ITGB4 ITIH2 ITK ITM2C ITPR1 ITPRIP ITPRIPL1 JAK3 JAM2 JPH1 JSRP1 KANK1 KAT6B KCNAB3 KCNC3 KCNH4 KCNJ15 KCNJ8 KCNK3 KCNS1 KCNS2 KCTD11 KDM1A KDM4B KDM5A KDM5B KDM5C KDM6B KDR KIAA1191 KIAA2012 KIAA2013 KIF12 KIF18B KIF1A KIF20A KIF20B KIF21B KIF26A KIF3C KIFC1 KLF11 KLF12 KLF17 KLHDC2 KLHL10 KLHL15 KLHL17 KLHL24 KLHL25 KLHL26 KLHL28 KLHL42 KLHL5 KMO KMT2E KMT5C KNDC1 KRT81 KYNU L1TD1 LAMA4 LAMA5 LAMB1 LAMC3 LAPTM5 LAT2 LAYN LBHD1 LBP LDHA LECT2 LEMD1 LEP LEPR LEPROT LGR6 LHX9 LIME1 LINGO3 LLGL2 LMBR1 LMNB1 LMNTD2 LMO4 LNP1 LNPK LPAR5 LPCAT1 LPCAT4 LPO LRCH2 LRIG1 LRIT3 LRP4 LRRC10B LRRC66 LRRIQ3 LRRK2 LTB LTBP1 LTBP4 LTK LUC7L LVRN LY75 LYL1 LYPD1 LYPD6 LYPLA2 MAB21L1 MAB21L2 MACROH2A1 MAGEH1 MAML1 MAML2 MAML3 MAOA MAOB MAP2K1 MAP3K13 MAP3K2 MAPK13 MAPK15 MAPK8IP1 MAPK9 MAPKAPK2 MBD4 MBOAT2 MCHR1 MCM4 MCM7 MCM8 MCTP2 MDFIC MED13 MED14 MED17 MED31 MEFV MEGF10 MEIS3 MELTF MEMO1 MEX3A MEX3B MGAT3 MGST3 MICALL2 MID1 MIER2 MIF MINPP1 MIS18A MIS18BP1 MKI67 MLF2 MMD MMP19 MMP3 MMP9 MOB1A MOB3B MOSPD3 MPC2 MPHOSPH10 MPP2 MRFAP1L1 MRGBP MRPL46 MRPS6 MSI2 MT1F MTF2 MTFP1 MTSS1 MTUS2 MUC15 MXI1 MYBPH MYCBP MYD88 MYO10 MYO15A MYO1F MYO3B MYOZ2 MYRF MYZAP N4BP2 N4BP3 NAALADL1 NAB1 NAB2 NAGS NARF NASP NAT16 NAXD NBPF14 NBPF20 NCALD NCAPG2 NCKAP1L NCS1 NDNF NDRG1 NDRG2 NDRG4 NDUFA11 NDUFAF5 NEDD4L NEURL1 NEURL3 NEUROD2 NFATC4 NFKBIA NFYA NFYB NHEJ1 NHS NIF3L1 NIM1K NINL NIPBL NKD1 NKD2 NLGN2 NMB NME3 NMNAT2 NMRAL1 NNAT NOD2 NODAL NOG NOL4L NOS1 NOS3 NOTCH2 NOTCH4 NOTUM NPC2 NPHP1 NPIPB15 NPR3 NRBP1 NRGN NRIP3 NRN1 NRSN1 NRTN NSUN6 NTAN1 NTN1 NTRK2 NUDT1 NUDT13 NUP85 NUSAP1 NUTM2A NUTM2G NXT1 OASL OAZ2 OBSCN OCEL1 ODAD1 ODAPH OPN1SW OPN3 OPRD1 OR2AE1 OR9Q1 OSBPL8 OSMR OTUD1 OTULIN OVGP1 OVOL1 OXER1 OXT P2RY4 P4HA1 PABIR3 PALM3 PANK4 PANX1 PAQR4 PAQR5 PAQR9 PASK PAX8 PBK PBX4 PC PCDH12 PCDH18 PCDHGA11 PCED1A PCGF3 PCNX1 PCSK4 PCSK6 PCTP PDE10A PDE4A PDE4B PDE4DIP PDE7B PDE8A PDGFB PDGFRA PDK1 PDK3 PDLIM1 PDS5B PDXDC1 PDXP PDZD4 PDZK1 PDZRN3 PECAM1 PEDS1 PER1 PERM1 PET100 PEX13 PF4 PFKFB3 PFKFB4 PFKL PFKP PGAM1 PGF PGGHG PGK1 PGM1 PGM2L1 PHC2 PHF10 PHF21A PHOSPHO1 PHYHIPL PI3 PID1 PIGF PIH1D1 PIK3IP1 PIK3R5 PIP5KL1 PIPOX PITPNC1 PITPNM1 PITX3 PKIB PKM PLAC8 PLAG1 PLAGL1 PLAT PLAUR PLCH1 PLEK2 PLEKHA1 PLEKHA7 PLEKHG4B PLEKHN1 PLEKHO1 PLEKHS1 PLIN2 PLPPR2 PLPPR3 PMAIP1 PMEL PNCK PNKD PNPLA1 PODXL POFUT4 POLD4 POLE3 POLG2 PON2 POU2F3 PPAN PPARD PPFIA3 PPFIA4 PPFIBP1 PPME1 PPP1CB PPP1R14C PPP1R16A PPP1R35 PPP1R36 PPP2R3A PPP2R5B PPT2 PRB3 PRCD PRDM1 PRDM15 PRG2 PRKCZ PRKG2 PRL PRMT9 PROC PROM2 PRR12 PRR16 PRRG4 PRRT1 PRRT2 PRRX1 PRSS53 PRTN3 PSMD13 PSMD2 PSMG4 PSPN PSRC1 PTCHD4 PTGES PTK6 PTOV1 PTPN3 PTPRE PTPRM PTPRN PTPRU PUM1 PURA PUSL1 PVRIG PXDNL PYCARD PYGM QKI QPRT R3HCC1L RAB17 RAB20 RAB22A RAB34 RAB44 RAD1 RAD21 RAET1E RAG2 RALY RAMP2 RANBP6 RAP1A RAPGEF4 RAPGEF5 RASA3 RASA4 RASAL3 RASD1 RASGEF1A RASIP1 RASL10B RASSF1 RASSF4 RASSF5 RAVER1 RBM14-RBM4 RBM41 RBM47 RBM6 RBM8A RC3H1 RC3H2 RDH16 REEP3 REEP6 RELT RERG RFC2 RFX4 RGPD6 RGS12 RGS14 RGS16 RGS2 RGS9 RHBDL3 RHOH RHOQ RIC1 RIC8B RILP RIN2 RIPK3 RIPOR2 RIPOR3 RNF112 RNF128 RNF130 RNF152 RNF168 RNF175 RNF24 RNF5 ROM1 RORA RP1 RP1L1 RPGRIP1 RPS6KA1 RSAD2 RSBN1 RSPH3 RSPO2 RSRC1 RUNDC1 RUNX2 S100A3 S100A4 S1PR3 SALL1 SALL2 SAMTOR SAP30 SASS6 SBK2 SBNO2 SBSPON SCN11A SCN5A SDCBP2 SEC14L1 SEC14L4 SEC31B SECTM1 SELENOM SEMA3G SEMA4B SEMA4C SEMA4D SEMA6A SEMA6C SEPTIN4 SEPTIN6 SERPINA1 SERPINE2 SERTAD1 SESTD1 SETD5 SFXN1 SGK1 SGO1 SGSM1 SH2B3 SH3BP1 SH3BP5 SH3PXD2B SHANK1 SHANK3 SHC3 SHF SHH SHISAL1 SHOC2 SHOX2 SIDT1 SIRT4 SIT1 SIVA1 SIX5 SKIL SLAMF8 SLC11A1 SLC13A5 SLC14A2 SLC15A3 SLC16A10 SLC16A11 SLC16A3 SLC16A8 SLC17A9 SLC1A3 SLC22A17 SLC22A23 SLC25A28 SLC25A32 SLC25A37 SLC25A41 SLC25A47 SLC25A48 SLC26A6 SLC26A9 SLC28A1 SLC2A13 SLC2A14 SLC30A10 SLC35E1 SLC36A4 SLC37A2 SLC38A5 SLC39A4 SLC45A3 SLC5A3 SLC6A16 SLC9A3 SLC9D1 SLCO2A1 SLCO4A1 SLITRK4 SMAD5 SMC2 SMCO2 SMIM1 SMIM10L2A SMIM14 SMIM3 SMPD3 SNAI2 SNAP25 SNTA1 SNX20 SNX33 SNX9 SOCS5 SON SOWAHD SOX11 SOX5 SOX9 SP140 SP3 SPAG4 SPATA13 SPATA31F1 SPATA32 SPDL1 SPDYE5 SPICE1 SPINK1 SPINT1 SPMIP10 SPMIP2 SPMIP3 SPRY4 SPTY2D1 SRGAP3 SRSF4 SRSF9 SS18L1 ST14 ST18 ST20-MTHFS ST6GALNAC2 STAC2 STAP2 STC1 STEAP2 STK32B STK35 STMN3 STON1 STX10 STX1A STXBP2 SULT1A3 SUSD6 SYCE1L SYNDIG1L SYNE2 SYNGR1 SYNJ1 SYNJ2 SYNPO SYP SYT13 SYT17 SYTL3 SYTL4 TAB2 TACSTD2 TAF1A TAFA3 TAGLN2 TAGLN3 TAOK1 TAS1R1 TAS1R3 TATDN2 TBC1D1 TBC1D3B TBC1D3I TBC1D8B TBX21 TBX5 TC2N TCAF2 TCAP TCF12 TCF3 TCF7 TCF7L1 TCHH TCP10L TCP11L2 TDP1 TEKT2 TENT4A TET1 TEX26 TF TFAP2C TFAP2E TFPI2 TFR2 TG TGFA THAP11 THAP2 THEMIS2 THOC3 THSD7A THUMPD2 TIA1 TICAM2 TLCD3A TLE2 TLE3 TLR2 TM9SF2 TMC4 TMED6 TMEM132A TMEM134 TMEM151B TMEM156 TMEM163 TMEM190 TMEM204 TMEM225B TMEM269 TMEM31 TMEM38A TMEM39B TMEM44 TMEM45A TMEM51 TMEM54 TMEM59 TMEM81 TMEM87B TMEM88 TMEM9 TMEM91 TMPO TMSB15A TMSB15B TNFRSF11A TNFRSF13C TNFRSF18 TNFRSF1B TNFRSF21 TNFSF11 TNFSF14 TNFSF15 TNIP1 TNK1 TNNT1 TNS4 TNXB TOGARAM2 TOP2B TOP3B TP73 TPI1 TPST1 TPT1 TRAF3IP2 TRAPPC6A TREM1 TREML2 TRHDE TRIB1 TRIM54 TRIM74 TRIO TRIP10 TRIR TRMU TRPM3 TRPS1 TRPV3 TRPV4 TSHB TSHZ2 TSHZ3 TSPAN3 TSPAN6 TSPAN9 TSPO TSPOAP1 TSPYL4 TSSK3 TTC38 TTF1 TUBA4B TUBA8 TUBB1 TUSC1 TWIST1 TWSG1 UBAP1L UBE2D1 UBE2O UBQLNL UBXN7 UCN2 UCP3 UEVLD UGT2B7 UMODL1 UNC119 UPK2 UQCC3 USF1 USP34 USP53 UTP23 VAMP4 VAV3 VEGFA VENTX VGF VMO1 VPS33B VPS51 VSIG1 VWA1 VWA3B VWA7 WAS WBP1 WDR76 WDR86 WDR90 WFDC8 WHRN WNK2 WNT10A WNT5A WNT7B XDH YEATS2 YJEFN3 YPEL3 YPEL4 ZBED6 ZBTB17 ZBTB34 ZC3H12A ZC3H12D ZC3HAV1L ZCWPW2 ZFP37 ZFP57 ZFP92 ZFTA ZFX ZFYVE19 ZIK1 ZMYND10 ZNF160 ZNF165 ZNF200 ZNF22 ZNF223 ZNF230 ZNF250 ZNF254 ZNF260 ZNF283 ZNF286A ZNF3 ZNF326 ZNF331 ZNF358 ZNF395 ZNF439 ZNF440 ZNF503 ZNF506 ZNF511 ZNF519 ZNF530 ZNF570 ZNF649 ZNF654 ZNF669 ZNF678 ZNF697 ZNF730 ZNF732 ZNF75D ZNF792 ZNF8 ZNF91 ZNHIT1 ZNRF1 ZP4 ZSCAN12 ZSCAN2 ZSWIM4
Column: 10565_2026_10251_MOESM8_ESM.xlsx-sMSC_Cluster_4-A2M

Paper: PMC13719724 (part 4 of 5)
